Paper: PMC8584095
Gene lists read by software from the paper's tables and supplementary files (Rummagene). Names were converted to human gene symbols, whatever the organism studied; row order is not kept.

Column: ijms-22-11696.nxml--Chromosome_Locus
Caption: potassium [76,77], sodium [76,77,78], chloride and calcium [76,77] participate in the process of epileptogenesis (**Table 1**)  Ion channels involved in the pathogenesis of idiopathic epilepsy20q13KCNQ32q22–23SCN1BSCN1ASCN2A3q27–286p12CACNA1HCACNB4
Genes (6): CACNB4, SCN1B, CACNA1H, SCN1A, KCNQ3, SCN2A
